Paper: PMC4263271
Source: Rummagene, which extracts columns of genes from supplementary tables. Genes are given as human symbols even where the study used another organism, and not in the table's order.

Column: v1.xml-Extended_Data_Table_1-Protein_Symbol
Genes (10): ATP5F1A ATP5F1B DDX5 EEF2 HSP90AA1 HSPA8 HSPD1 LCP1 PKM SHMT2
